Source: Rummagene, which extracts columns of genes from supplementary tables. Genes are given as human symbols even where the study used another organism, and not in the table's order.

Genes (9): ABCB11, ABCC2, ABCG8, CCL2, CXCL1, IL1B, KRT19, NR0B2, STAT3
Column: mmc1.docx-1-Gene

Paper: PMC13659495
